Gene lists read by software from the paper's tables and supplementary files (Rummagene). Names were converted to human gene symbols, whatever the organism studied; row order is not kept.

Genes (5): FGFR2 LSP1 MAP3K1 TGFB1 TOX3
Column: JO2010-297671.nxml--Low_penetrance_1
Caption: general population by their frequency and the magnitude of their impact upon a patient (**Table 1**)  Genetic loci implicated in hereditary, familial, and sporadic breast cancer susceptibilityHigh frequencyFGFR2LSP1MAP3K1TGFB1TOX32q358q

Paper: PMC2810468
